Paper: PMC11306580
Source: Rummagene, which extracts columns of genes from supplementary tables. Genes are given as human symbols even where the study used another organism, and not in the table's order.

Column: 41467_2024_Article_51095.nxml-Table_1-Gene
Genes (27): KLF2, UBE2E3, S1PR1, BCL2L11, HLA-B, CSF3R, CREB5, MYLIP, IL7R, KLF3, CDK6, TRA, FLT3, LTBR, IGK, CD69, JUND, HBB, DARS1, IL7, ZFP36L2, IRF8, SHH, SH2B3, CSF3, COL5A3, ACKR1

Column: 41467_2024_51095_MOESM4_ESM.xlsx-Supplementary_Data_3-Unnamed_3
Genes (73): CNTD1, COPS7A, PPP1R14C, ADAMTS12, UBA6, BAG3, PIK3C2G, PWWP2B, PON3, ABI3BP, PTP4A1, PLIN3, HECW2, HHIPL1, MMS22L, MIPOL1, PCDHGA3, KRT83, ALG11, ARFIP2, PIRT, RREB1, MMP23B, EBF4, GALC, GEMIN5, NRXN3, GPCPD1, ZMAT2, TRIM28, HIGD1A, MPP3, GKN2, ZNF560, NDRG1, GRAPL, NCCRP1, IFNA13, FAHD2B, CASP8, SIM1, FAM117A, OR51E1, ITGA5, RASAL1, MTMR4, WNT6, SH3GLB1, XRCC4, MOGAT2, RIMBP3C, SYNCRIP, BMP4, PDLIM1, ZNF404, NAP1L4, CHCHD5, NINJ1, TMEM45A, ANKRD33B, S100A1, TAF10, BPY2B, IFT38, PKM, ZDHHC11, CRYGN, ZNF575, CD79A, OR4F17, ZNF763, CNR1, GANAB
